Paper: PMC10758744
Gene lists read by software from the paper's tables and supplementary files (Rummagene). Names were converted to human gene symbols, whatever the organism studied; row order is not kept.

Column: BLOODA_ADV-2023-011578-mmc2.xlsx-S_Table1-Unnamed_1
Caption: Supplemental Tables
Genes (358): ACYP2 ADIPOQ AFM AGER AGR2 AGRP AHSG AKR1A1 AMIGO2 ANGPTL1 ANGPTL3 APBB3 APLP1 APOF ARFIP1 ARHGAP1 ARHGEF7 ARMC5 ART3 ATP5F1B B2M B4GALT1 BMP1 BRAT1 C1S C8G CA3 CBR1 CBX7 CCDC80 CCL11 CCL14 CCL15 CCL23 CCN5 CD300A CD300C CD300E CD48 CD55 CD59 CD5L CD93 CDC34 CDH11 CDNF CDSN CELA3B CES1 CFD CGA CHGB CHP1 CHRDL1 CHST15 CKM CKS1B CLCA2 CLIC1 CLIC4 CNTFR COL15A1 COL18A1 COL28A1 COL6A3 COPS2 CPA2 CRHBP CRIM1 CRK CSF1 CSH1 CST1 CST2 CST3 CST5 CST6 CTSB CTSH CTSZ CXCL8 DCBLD2 DDR1 DEFB128 DIDO1 DIPK1C DKK2 DKK3 DLK1 DLK2 DLL1 DNAJB12 DNAJB14 DPT DPY30 DSC2 DSG2 DUSP26 DUSP4 EBI3 EFNA2 EFNA4 EFNA5 EFNB2 EFNB3 EMID1 ENOX2 ENTREP1 EPHA2 EPHA4 EPHA5 EPHA7 EPHB2 EPHB6 ERLEC1 ESAM EVPL F10 F8 FABP1 FAH FAM163A FAM171A2 FAM20B FAM3B FAS FBLN1 FBN3 FCER2 FCMR FCRL5 FGB FGF7 FGFR3 FGG FKBP7 FLRT2 FLRT3 FSTL3 FURIN GABARAPL1 GAL GALNT16 GAS1 GCNT4 GDF11 GDF15 GFRA2 GHR GP1BA GPIHBP1 GRB14 GREM2 GRN HAVCR2 HERC5 HHLA2 HMGB3 HS6ST1 HSD17B1 HSPA6 HTRA2 IER3 IGFBP1 IGFBP2 IGFBP3 IGFBP6 IGFLR1 IGLON5 IL13 IL15RA IL18BP IL1R1 IL2RB IL31RA IL6ST INHBB ITIH3 JAG1 JAKMIP3 JAML KLK11 KRTDAP LGALS3 LILRA5 LILRB2 LMAN2 LRP11 LRRN3 LRRTM2 LRTM2 LSAMP LTBP4 LYZ MADCAM1 MAN1A2 MANSC1 MATN2 MB MFAP2 MIA MMP1 MMP12 MMP19 MMP2 MMP7 MPP7 MRPL21 MRRF MXRA7 MXRA8 NAT1 NAT14 NBL1 NCAM1 NCR1 NDC80 NDST1 NEGR1 NELL1 NELL2 NEURL4 NMB NPC2 NPPB NPTXR NRP1 NRP2 NRXN3 NT5C NTM NTNG1 NUDT9 OAF OLFM3 OSMR PAFAH1B2 PAPPA PCDH10 PCDHA4 PCDHGA10 PCOLCE PDCL2 PDIA3 PDIA6 PEAR1 PELO PEX14 PI3 PIANP PKD2 PLA2G7 PLXDC2 POSTN PRKCSH PRLH PRLR PROC PROK2 PRSS1 PRSS2 PRSS3 PTK2B PTN PTP4A2 PTPRS PYY RAD51D RAET1E RANBP3 REG1A REG4 RELT RET RGMB RLBP1 RNASE1 RNASE13 RNASE4 RNASE6 RNF122 ROBO2 ROR1 RSPO3 RSPO4 RUFY1 S100A13 SCARA3 SCARF1 SCARF2 SCG3 SCGB3A1 SEMA3A SEMG2 SFRP1 SFTPC SH2D3C SHBG SLC14A1 SLC22A16 SLITRK1 SLITRK5 SLPI SMAD2 SMOC1 SOD3 SPARC SPINK7 SPON1 SPON2 SPRN SQSTM1 SUMF2 SUSD2 SVEP1 TAGLN TAGLN2 TAPBPL TFF2 TFF3 TFR2 TFRC TGFBI TGFBR3 THRA TIMP4 TINAGL1 TMED10 TMEM132C TMEM230 TMX3 TNC TNFRSF19 TNFRSF1A TNFRSF1B TNFRSF21 TNFSF15 TNFSF4 TPSG1 TREM1 TREM2 TWSG1 TXNDC5 UGT2A2 UNC5B UNC5C UNC5D USP21 VCAM1 VEGFD VIT VWC2 WFDC1 WFDC2 WFIKKN2 WNT3A XXYLT1 ZNF174

Column: BLOODA_ADV-2023-011578-mmc2.xlsx-S_Table2-Unnamed_1
Caption: Supplemental Tables
Genes (168): A2M A4GALT ACHE ACY1 ADAMTS13 ADH1B ADH4 ADSS1 AKT2 ALCAM ALDOC APCS APLP1 APOC3 APOE ASAH2 ASL BGN BMP1 BMP7 BPGM BPIFA2 C1RL C1S C3 C4BPA C5 C9 CA1 CA3 CA6 CAT CCL18 CCL25 CCL5 CD2 CD36 CFB CFHR4 CHST9 CILP CILP2 CLPSL1 CNDP1 CNTFR CNTN1 COX8A CPM CRISPLD2 CRP CST2 CST7 CYB5A DEF6 DEFA1 DEFB1 DEFB4A EEF2K ENG ENPP7 F2 FAH FBP1 FGB FGF19 FGG FGL1 FH FN1 FOLH1 FTCD GPD1 GPNMB HBB HGD HGF HGFAC HIBCH HMBS HMGB2 HP HPSE HPX HSPA9 HTRA2 IL15 IL19 IL1R1 IL36A ITIH2 L1CAM LAG3 LANCL2 LIFR LILRA5 LOC102724197 LTA LTA4H LY9 LYPD3 MAP2K4 MAP3K3 MASP1 MAX MBL2 MDH1 MED1 MMP2 MRC2 NAAA NAALAD2 NEO1 NOTUM NPNT NPPB NRCAM NTM OMD PAFAH1B3 PCBD1 PCDH10 PCDH8 PCSK9 PCYOX1 PIGR PKLR PLA2G12B PLA2G2A PLA2G7 PLOD2 POFUT1 POR POSTN PROK2 PRTN3 PSG5 PTGR1 PZP QDPR RBP4 REXO2 RIDA RRM1 S100A12 SAA1 SCG3 SCUBE1 SEMA6A SERPINA1 SERPINA4 SERPINC1 SERPINF2 SHH SHISAL2B SHMT2 SMPDL3A SPARCL1 SPINK6 STMN4 THBS3 TLL1 TMEM132A TNFRSF21 TNXB TP53I11 TP53I13 UBXN4 VEGFA

Column: BLOODA_ADV-2023-011578-mmc2.xlsx-S_Table4-Unnamed_1
Caption: Supplemental Tables
Genes (76): ACHE ANXA2 APCS APOC3 APP ASAH2 BMP1 BPIFB1 BTC C1RL C5 C9 CA6 CACNA2D3 CBR3 CD109 CD36 CFB CFHR4 CGA CILP2 CKM CLPSL1 COL15A1 COX8A CRP CST6 CST7 CTRB1 CTSV DKK3 DLD DLK1 DPT FLRT3 FUT5 HP HPX ICOSLG IGDCC4 IGFBP6 IL15 KLK8 LILRA5 LYPD3 MBL2 MMP8 MMP9 MXRA7 MYOM2 NAAA NCAM1 NRCAM NTM NTRK3 PDGFRB PENK PLA2G12B POFUT1 PROK2 PRSS22 PZP RBP4 RIDA RMDN1 SCGB3A1 SCN2B SEMG2 SMPD1 SMPDL3A SOD3 TLL1 TNXB TP53I13 TREM2 UBXN4
